Paper: PMC3833278
Gene lists read by software from the paper's tables and supplementary files (Rummagene). Names were converted to human gene symbols, whatever the organism studied; row order is not kept.

Column: cb300729y.nxml--compound
Caption: Six compounds (A**1**)  IC50 Values and Ligand Efficiencies for Compounds A1, A2, B1, C2, D1, and F3 for Selected Protein KinasesA1MAPKAP-K3RSK2SrcSRPK1A2CDK2CK2CLK2FGF-R1GCKIGF-1RTAK1B1HER4VEG-FRYES1C2SGK1D1F3PIM3
Genes (12): F3, GCK, PIM3, SRPK1, RPS6KA3, YES1, CDK2, ERBB4, SGK1, C2, MAPKAPK3, CLK2
